Paper: PMC11077829
Source: Rummagene, which extracts columns of genes from supplementary tables. Genes are given as human symbols even where the study used another organism, and not in the table's order.

Column: 13045_2024_Article_1544.nxml-Table_1-Target
Genes (16): KDM6A, KAT8, GPX7, KDM6B, MTAP, IRF8, KDM1A, IGFBP1, FOXP3, EZH2, BRD4, IL7, OLFML3, KDM4A, ALKBH5, YY1

Column: 13045_2024_Article_1544.nxml-Table_3-Target
Genes (18): IDO1, CCR2, CDK20, CD274, LILRB2, ENTPD1, IL6, CCL2, CCL15, CCR4, CCL26, HDAC9, IL10, MIF, CXCL5, CXCL12, OLR1, STAT3
